Paper: PMC7165176
Source: Rummagene, which extracts columns of genes from supplementary tables. Genes are given as human symbols even where the study used another organism, and not in the table's order.

Column: 41598_2020_63138_MOESM2_ESM.xlsx-Table_SX17_Functional_SNPs-Table_SX17_Allelic_state_of_selected_functional_SNPs_in_six_best_covered_individuals_from_Southern_Poland
Caption: Supplementary information2
Genes (18): ABCC1, OCA2, HFE, TYRP1, EDAR, IRF4, AGT, ALDH2, SLC45A2, CYP3A4, KITLG, CYP3A5, TYR, MCM6, SLC24A4, MC1R, EXOC2, HERC2
